Paper: PMC11350494
Source: Rummagene, which extracts columns of genes from supplementary tables. Genes are given as human symbols even where the study used another organism, and not in the table's order.

Column: main.nxml-Table_1-Target_gene
Genes (10): BACE1 CACNA1C EPOR FOXO1 GPX4 MEF2C NR3C2 PIK3R2 S100B VHL
